Paper: PMC6961666
Source: Rummagene, which extracts columns of genes from supplementary tables. Genes are given as human symbols even where the study used another organism, and not in the table's order.

Column: kepi-15-1-2-1644880.nxml--Gene
Caption: associated, and 224 BMI responsive genes were tested for the presence of CRREW function (**Table 2**)  Transcript integrity for Chromatin remodeler cofactors, RNA interactors, Erasers and Writers (CREWs) also found in the sperm proteome that are associated with BMI. MAZ and NFAT are indicated with an * as the NFAT members NFAT3 and NFAT4, along with MAZ are present as a full-length transcript. Slope refers to the change in SRE abundance (RPKM) as BMI is increased by a single integer while BMI Response informs whether the SRE is present within one of the four over-all responses; steady increase with BMI, increase once obese, steady decrease with BMI and stable decrease once overweight, or is only associated (positive, negative) with BMI from the generalized linear modelARID4BCHD2CHD5CUL4BDDX5HUWE1KDM2BKDM4BMYO1CNELFESMARCC1SMCHD1TLE4USP15USP7KDM5AHNRNPCNIPBLPHF12FBL4.374552HDAC5DNMT1ZNF4512.2342071.747638DPY30
Genes (24): ARID4B, CHD2, CHD5, CUL4B, DDX5, DNMT1, DPY30, FBL, HDAC5, HNRNPC, HUWE1, KDM2B, KDM4B, KDM5A, MYO1C, NELFE, NIPBL, PHF12, SMARCC1, SMCHD1, TLE4, USP15, USP7, ZNF451
